Source: Rummagene, which extracts columns of genes from supplementary tables. Genes are given as human symbols even where the study used another organism, and not in the table's order.

Genes (8): DMP1 ENPP1 FAM20C FGF23 FGFR1 GNAS PHEX PTH1R
Column: fendo-09-00048.nxml--Responsible_gene
Caption: levels have been shown to be high in several kinds of hypophosphatemic diseases (Table **1**)  FGF23-related hypophosphatemic diseasesPHEXFGF23DMP1ENPP1FGFR1PTH1RFAM20CGNAS1HRAS, KRAS, NRASFN-FGF1, FN-FGFR1

Paper: PMC5826173
